Gene lists read by software from the paper's tables and supplementary files (Rummagene). Names were converted to human gene symbols, whatever the organism studied; row order is not kept.

Genes (630): A1CF ABI1 ABL1 ABL2 ACKR3 ACSL3 ACVR1 ACVR2A AFF1 AKAP9 AKT1 AKT2 AKT3 ALK ANK1 APC ARHGAP26 ARHGAP5 ARHGEF10 ARHGEF10L ARHGEF12 ARID1A ARID1B ARID2 ARNT ASPSCR1 ASXL1 ATF1 ATIC ATM ATP1A1 ATR AXIN1 AXIN2 B2M BAP1 BARD1 BAX BAZ1A BCL10 BCL11A BCL11B BCL2 BCL2L12 BCL3 BCL6 BCL7A BCL9 BCL9L BCLAF1 BCR BIRC3 BLM BMP5 BMPR1A BRCA1 BRCA2 BRD3 BRD4 BRIP1 BTG1 BUB1B CACNA1D CALR CAMTA1 CANT1 CARD11 CASP3 CASP8 CASP9 CBFA2T3 CBFB CBL CBLB CBLC CCDC6 CCNB1IP1 CCNC CCND1 CCND2 CCND3 CCNE1 CCR4 CCR7 CD209 CD274 CD28 CD74 CD79A CD79B CDC73 CDH1 CDH10 CDH11 CDH17 CDK12 CDK4 CDK6 CDKN1A CDKN1B CDKN2A CDKN2C CDX2 CEBPA CEP89 CHCHD7 CHD2 CHD4 CHEK2 CHIC2 CHST11 CIC CIITA CLIP1 CLP1 CLTC CLTCL1 CNBD1 CNBP CNOT3 CNTNAP2 CNTRL COL1A1 COL2A1 COL3A1 COX6C CPEB3 CREB1 CREB3L1 CREB3L2 CREBBP CRNKL1 CRTC1 CRTC3 CSF1R CSF3R CSMD3 CTCF CTNNA1 CTNNA2 CTNNB1 CTNND2 CUL3 CUX1 CYLD CYP2C8 CYSLTR2 DAXX DCC DDB2 DDIT3 DDR2 DDX10 DDX5 DDX6 DEK DGCR8 DICER1 DNAJB1 DNM2 DNMT3A DROSHA EBF1 ECT2L EED EGFR EIF3E EIF4A2 ELF3 ELK4 ELL ELN EP300 EPAS1 EPHA3 EPHA7 EPS15 ERBB2 ERBB3 ERBB4 ERC1 ERCC2 ERCC4 ERG ESR1 ETNK1 ETV1 ETV4 ETV5 ETV6 EWSR1 EXT1 EXT2 EZH2 EZR FAM131B FAM135B FANCA FANCC FANCD2 FANCE FANCF FANCG FAS FAT1 FAT3 FAT4 FBLN2 FBXO11 FBXW7 FCGR2B FCRL4 FEN1 FES FEV FGFR1 FGFR2 FGFR3 FGFR4 FH FHIT FIP1L1 FKBP9 FLCN FLI1 FLT3 FLT4 FNBP1 FOXA1 FOXL2 FOXO1 FOXO3 FOXP1 FOXR1 FSTL3 FUBP1 FUS GAS7 GATA2 GATA3 GLI1 GMPS GNA11 GNAQ GNAS GOLGA5 GOPC GPC5 GPHN GPS2 GRIN2A GRM3 HERPUD1 HEY1 HIF1A HIP1 HLA-A HLF HMGA1 HMGA2 HNF1A HNRNPA2B1 HOOK3 HOXA11 HOXA13 HOXC11 HOXC13 HOXD11 HOXD13 HRAS HSP90AA1 HSP90AB1 ID3 IDH1 IDH2 IGF2BP2 IKBKB IKZF1 IL2 IL21R IL6ST IL7R IRF4 ISX ITGAV JAK1 JAK2 JAK3 JAZF1 JUN KAT6A KAT6B KAT7 KCNJ5 KDM5A KDR KDSR KEAP1 KIAA1549 KIF5B KIT KLF4 KLF6 KLK2 KMT2A KMT2C KMT2D KNSTRN KRAS KTN1 LARP4B LASP1 LCK LCP1 LEF1 LEPROTL1 LIFR LMNA LMO1 LMO2 LPP LRIG3 LRP1B LSM14A LYL1 LZTR1 MAF MAFB MALT1 MAML2 MAP2K1 MAP2K2 MAP2K4 MAP3K1 MAP3K13 MAPK1 MAX MB21D2 MDM2 MDM4 MECOM MED23 MEN1 MET MGMT MITF MLF1 MLH1 MLLT1 MLLT10 MLLT11 MLLT3 MLLT6 MN1 MNX1 MPL MSH2 MSH6 MSI2 MTOR MUC1 MUC16 MUC4 MUTYH MYB MYC MYCL MYCN MYD88 MYH11 MYH9 MYO5A MYOD1 N4BP2 NAB2 NACA NBEA NBN NCKIPSD NCOA2 NCOA4 NCOR1 NCOR2 NDRG1 NF1 NF2 NFATC2 NFE2L2 NFIB NFKB2 NFKBIE NIN NKX2-1 NOTCH1 NOTCH2 NPM1 NR4A3 NRAS NRG1 NSD1 NT5C2 NTHL1 NTRK1 NTRK3 NUMA1 NUP214 NUP98 NUTM1 NUTM2A OLIG2 PABPC1 PAFAH1B2 PALB2 PAX3 PAX5 PAX7 PAX8 PBRM1 PBX1 PCBP1 PCM1 PDCD1LG2 PDE4DIP PDGFB PDGFRA PDGFRB PER1 PHOX2B PICALM PIK3CA PIK3CB PIK3R1 PIM1 PLAG1 PLCG1 PML PMS1 PMS2 POLD1 POLE POLG POLQ POT1 POU2AF1 POU5F1 PPARG PPFIBP1 PPM1D PPP2R1A PPP6C PRCC PRDM1 PRDM16 PRDM2 PREX2 PRF1 PRKACA PRKAR1A PRPF40B PRRX1 PSIP1 PTCH1 PTEN PTK6 PTPN11 PTPN13 PTPN6 PTPRB PTPRC PTPRD PTPRK PTPRT QKI RABEP1 RAC1 RAD17 RAD21 RAD51B RAF1 RALGDS RANBP2 RAP1GDS1 RARA RB1 RBM15 RECQL4 REL RET RFWD3 RGPD3 RGS7 RHOA RHOH RMI2 RNF213 RNF43 ROBO2 ROS1 RPL22 RPL5 RPN1 RSPO2 RSPO3 RUNX1 RUNX1T1 S100A7 SALL4 SBDS SDC4 SDHA SDHAF2 SDHB SDHC SDHD SET SETBP1 SETD1B SETD2 SF3B1 SFPQ SFRP4 SGK1 SH2B3 SH3GL1 SIRPA SIX1 SIX2 SKI SLC34A2 SLC45A3 SMAD2 SMAD3 SMAD4 SMARCA4 SMARCB1 SMARCD1 SMARCE1 SMO SND1 SOCS1 SOX2 SOX21 SPECC1 SPEN SPOP SRC SRGAP3 SRSF2 SRSF3 SS18 SS18L1 STAG1 STAT3 STAT5B STAT6 STIL STK11 STRN SUFU SUZ12 SYK TAF15 TAL1 TAL2 TBL1XR1 TBX3 TCEA1 TCF12 TCF3 TCF7L2 TCL1A TEC TERT TET1 TET2 TFEB TFG TFPT TFRC TGFBR2 THRAP3 TLX3 TMEM127 TMPRSS2 TNC TNFAIP3 TNFRSF14 TNFRSF17 TOP1 TP53 TP63 TPM3 TPM4 TPR TRAF7 TRIM24 TRIM27 TRIM33 TRIP11 TSC1 TSC2 TSHR U2AF1 UBR5 USP44 USP6 USP8 VAV1 VHL VTI1A WIF1 WNK2 WRN WT1 WWTR1 XBP1 XPA XPC XPO1 YWHAE ZBTB16 ZCCHC8 ZEB1 ZFHX3 ZNF331 ZNF384 ZNF429 ZNF479 ZNF521 ZNRF3
Column: 41467_2023_43242_MOESM4_ESM.xlsx-Suppl_Data_4-Supplementary_Data_4_Genomic_alterations_in_BCLM_vs_MBC_cohort
Caption: PRJNA988939. The processed data from whole exome sequencing are provided in Supplementary Data files **1**  Dataset 1–5

Paper: PMC10654396
